Source: Rummagene, which extracts columns of genes from supplementary tables. Genes are given as human symbols even where the study used another organism, and not in the table's order.

Genes (27): PPARD, CCDC3, ZKSCAN4, BAG6, EIF4H, TUBB, PEX5L, OR12D3, HPCAL4, LARS2, PSORS1C1, MSH5, LMTK2, POM121L2, PRRC2A, MUC22, MUCL3, MED12L, FLOT1, STK32B, L1TD1, ABT1, ART1, SAG, TRIM26, SLC9A9, BTN3A2
Column: srep01099-s4.xls-supplementary_table_3-Unnamed_13
Caption: Supplementary InformationSupplementary Dataset 3

Genes (14): ATE1, DIP2C, HLA-DQB2, HLA-DQA1, PPARD, HLA-DRA, TMEM132C, SYT1, EIF4H, CDH4, HLA-DQA2, NT5C2, STK32B, TMEM266
Column: srep01099-s4.xls-supplementary_table_3-Unnamed_14
Caption: Supplementary InformationSupplementary Dataset 3

Paper: PMC3551227
